Gene lists read by software from the paper's tables and supplementary files (Rummagene). Names were converted to human gene symbols, whatever the organism studied; row order is not kept.

Genes (48): TPM4 TFAM UBE2M MYB TRIM58 PNP CD226 FBXO48 BANK1 SLC12A7 CCDC91 DOK6 MFN1 BAK1 CHMP2A TRABD TRIM28 STMP1 PACSIN2 EHD3 MEF2D MRPS35 DCAF5 SLC13A4 WDR6 TNF ANKLE1 P4HTM DLK1 TWNK OR2W3 PRKAB1 SERTAD2 USP19 LTA C1orf105 LTB LZTS2 UBE2D1 ZNF446 ATP13A1 DNM3 MZF1 MRPL12 SEMA4G TYMP ARIH2 MRPL43
Column: 439_2021_2394_MOESM3_ESM.xlsx-Table_S10-Table_S10_H4_PPs_for_co-localization_between_eQTLs_and_mtDNA-CN_GWAS_loci
Caption: Supplementary file3 (XLSX 476 KB)

Genes (47): MYB OR2W3 ANKLE1 SEMA4G DNM3 MEF2D MRPL43 CCDC91 BAK1 LZTS2 MFN1 UBE2D1 LTB SLC13A4 SLC12A7 USP19 TRIM58 TRABD FBXO48 LTA PACSIN2 UBE2M ATP13A1 SERTAD2 DCAF5 CD226 TNF TYMP TRIM28 CHMP2A TPM4 MZF1 STMP1 MRPS35 BANK1 MRPL12 DOK6 C1orf105 DLK1 WDR6 TFAM ARIH2 EHD3 P4HTM PRKAB1 ZNF446 PNP
Column: 439_2021_2394_MOESM3_ESM.xlsx-Table_S10-Unnamed_1
Caption: Supplementary file3 (XLSX 476 KB)

Genes (59): CETP TERT NRF1 SLC25A10 WDR48 CCDC137 WDR6 CSRNP1 TOP3A NRBF2 HGS USP19 RRM1 MCAT SCO2 ZNF639 UBA7 DDA1 CCDC71L MGME1 PNP NFE2 STIM1 FLII CCM2 SNX5 CD226 NCAPH2 GP6 TSPO INKA1 QRICH1 ANKLE1 ARHGEF3 USP4 MYO1G APEH GTPBP3 MRPS35 COPZ1 UBE2D1 BIK ZNF324B MIEF2 RHOA SNX2 GPR84 PPP4R1 SHMT1 ZNF324 RBBP5 SUFU RRM2B ARIH2 FASTKD4 PACSIN2 TFAM SMCR8 BANK1
Column: 439_2021_2394_MOESM3_ESM.xlsx-Table_S11-Unnamed_3
Caption: Supplementary file3 (XLSX 476 KB)

Genes (60): RRM2B DDA1 PNP APEH SUFU ANKLE1 MCAT TWNK MGME1 CCDC71L ZNF324 HGS CETP MYO1G PPP4R1 USP4 FASTKD4 RRM1 COPZ1 RHOA TERT CCM2 FLII TSPO TFAM SLC25A10 WDR48 MRPS35 ARIH2 TOP3A INKA1 SMCR8 GTPBP3 NRF1 QRICH1 RBBP5 PACSIN2 ARHGEF3 ZNF639 NFE2 BIK CSRNP1 CD226 GP6 UBE2D1 USP19 WDR6 CCDC137 ZNF324B SNX2 UBA7 SNX5 BANK1 NRBF2 QARS1 MIEF2 SHMT1 GPR84 STIM1 NCAPH2
Column: 439_2021_2394_MOESM3_ESM.xlsx-Table_S11-Unnamed_4
Caption: Supplementary file3 (XLSX 476 KB)

Genes (87): ANKLE1 RCL1 MFN1 POLG2 SERTAD2 CLN3 NREP NFE2 PLOD1 MGME1 MEF2D DNM3 BCL2 BANK1 ARHGEF3 PRKAB1 RHOF CARMIL1 ZNF446 CYRIB LIPC LDLR MECOM AIF1 TYMP FBXO48 C1orf105 SMG6 SNX5 CD226 TPM4 SLC6A5 SLC13A4 AKAP6 LONP1 STARD8 FLII PRDM16 PNP NRF1 DGUOK GP6 PREX1 SUFU SLC25A5 EHD3 CCDC91 DENND2A RASSF3 ZFPM1 SNX24 CDKN2D RNPEPL1 CDK6 CETP MYB BAK1 DCAF5 RRM2B P2RY2 MRPS35 ABCA7 IQGAP2 TRABD LY75 STMP1 PACSIN2 CD36 EXOC3L2 FAAH2 AP5Z1 JAK2 ALDH1A2 NRBF2 ATP13A1 HABP2 SIRPB1 TAOK1 TWNK USP19 CUX1 SIRPA TERT APOE CCDC71L POLG RBBP5
Column: 439_2021_2394_MOESM3_ESM.xlsx-Table_S12-Unnamed_4; 439_2021_2394_MOESM3_ESM.xlsx-Table_S16-Unnamed_5
Caption: Supplementary file3 (XLSX 476 KB)

Genes (16): RNASEH1 RRM2B AGK TWNK SUCLG1 MGME1 SUCLA2 MPV17 OPA1 SLC25A4 DGUOK FBXL4 TK2 POLG TYMP TFAM
Column: 439_2021_2394_MOESM3_ESM.xlsx-Table_S13-Table_S13_mtDNA_depletion_syndrome_genes
Caption: Supplementary file3 (XLSX 476 KB)

Genes (64): CIAO3 ARL16 TRIM8 TYMP PGAP2 ITPR3 NFE2 LONP1 STIM1 KIAA2013 LY75 MIIP UBE2D1 PNP BAK1 FDFT1 CEP95 STMP1 USE1 MAU2 WDR6 LZTS2 MGME1 ACTR1A NRBP1 NCKIPSD CIMAP1B MRPL43 RALB MZF1 IPMK MFN1 CHKB GTPBP3 KLHDC7B TREX1 RRM1 ADO CPT1B BCL7A SULT1A2 CISD1 TRIM58 DDX5 CD9 OCEL1 PPP1R16A PLOD1 SKIC2 PDYN ZNF584 CCM2 SYCE3 PIGC SLC12A7 DSTYK STK11 SHMT1 MFN2 SLC68A1 TFAM GIT1 ATP13A4 H2AZ2
Column: 439_2021_2394_MOESM3_ESM.xlsx-Table_S15-Table_S15_Significant_associations_between_predicted_gene_expression_and_mtDNA-CN_from_MetaXcan; 439_2021_2394_MOESM3_ESM.xlsx-Table_S15-Unnamed_1
Caption: Supplementary file3 (XLSX 476 KB)

Paper: PMC8758627
